Gene lists read by software from the paper's tables and supplementary files (Rummagene). Names were converted to human gene symbols, whatever the organism studied; row order is not kept.

Genes (15): TMEM40 MUC6 ADRA2A EPHB1 SFRP1 KIF4B UNC5A ATP2B2 SPOCK1 CITED1 TRIO KIAA1755 LRRC4C KCNH1 CACNA1E
Column: ADVS-9999-e77107-s001.docx-2-Gene

Paper: PMC13717413
